Paper: PMC8050086
Gene lists read by software from the paper's tables and supplementary files (Rummagene). Names were converted to human gene symbols, whatever the organism studied; row order is not kept.

Column: 41598_2021_87547_MOESM1_ESM.docx-0-ENSEMBL_ID
Caption: expression of NANOG at the mRNA level was significantly higher in VUB03_S2 than in VUB03_**S1**  Supplementary Information
Genes (88): DNAH8 NKAPL POU3F4 AADACL3 PRAMEF12 ZNF208 ZIC5 F8A3 DNMT3L SUN3 CBLN4 CSAG2 CT45A5 LCP1 CXCL11 EGR3 CSAG3 LRRTM3 TBX1 ZNF257 TRIM49D1 MAGEA2 FEZF1 ZNF248 NDNF MBD3L2 PGAM2 GRM3 PPP1R3F KCNH5 ECHDC3 OC90 PDE3A PCDHGA2 OR52A1 PTX3 C7orf57 ZNF354C HTRA1 TMEM26 ZNF729 NEURL1 HR ACOT1 TRIM43B DDX43 MAGEA2B STON1-GTF2A1L P2RX1 CSAG1 FXYD3 HAND1 ZNF560 CDH19 DPPA5 HSD3B1 MAGEA3 ITPRID1 KHDC3L MAGEA12 MBD3L3 TRIM43 EDN1 OPN3 CGA HLA-DRB5 ZNF492 RFPL2 MAGEA6 ZNF99 ZIC2 ZNF676 CHODL MBD3L2B TMEM132B TRIM49 S100P XAGE2 TBX15 PSG4 MUC20 ST6GAL2 SLITRK2 PIEZO2 ZNF98 TRDN SP140L CHCHD2

Column: 41598_2021_87547_MOESM1_ESM.docx-0-Gene_name
Caption: expression of NANOG at the mRNA level was significantly higher in VUB03_S2 than in VUB03_**S1**  Supplementary Information
Genes (89): HR TBX1 SUN3 FXYD3 ZIC2 OC90 MBD3L2 PSG4 POU3F4 MAGEA3 OR52A1 CSAG2 NDNF XAGE2 HSD3B1 HTRA1 PRAMEF12 PIEZO2 CXCL11 P2RX1 DNMT3L STON1-GTF2A1L MBD3L3 ZNF354C TRDN DNAH8 HLA-DRB5 PTX3 GRM3 TRIM49D1 KCNH5 ZNF492 TCEAL6 ZIC5 CBLN4 SP140L ZNF676 ECHDC3 CSAG3 ST6GAL2 AADACL3 S100P MAGEA2 ITPRID1 TRIM43 PDE3A MAGEA2B LCP1 CSAG1 PPP1R3F ZNF248 ZNF560 TRIM49 ZNF99 FEZF1 C7orf57 KHDC3L ACOT1 CHCHD2 MAGEA12 EDN1 CGA LRRTM3 ZNF208 OPN3 EGR3 ZNF257 MUC20 TBX15 ZNF98 DDX43 NKAPL TMEM132B ZNF729 HAND1 CDH19 RFPL2 CT45A5 DPPA5 PCDHGA2 PGAM2 TMEM26 F8A3 TRIM43B MAGEA6 NEURL1 MBD3L2B CHODL SLITRK2

Column: 41598_2021_87547_MOESM1_ESM.docx-4-Gene_symbol
Caption: expression of NANOG at the mRNA level was significantly higher in VUB03_S2 than in VUB03_**S1**  Supplementary Information
Genes (38): MUC6 TLN2 ASPN NLRP6 CES1 PPP1R9B CRTAP FADS6 KRTAP5-5 NPIPB6 MUC12 APCDD1L TEX264 WFS1 MUC3A CBX7 MAP3K4 TNFRSF11A CCDC159 LPIN1 ATXN3 ZBTB7C DSPP DCTN1 PDCD6 CNTNAP3B ADAMTS15 LRP1B EPB41L2 FBRSL1 PLK1 SMIM13 RAB40B RAD17 JAK3 AMHR2 MUC2 MICAL1

Column: 41598_2021_87547_MOESM1_ESM.docx-5-Gene
Caption: expression of NANOG at the mRNA level was significantly higher in VUB03_S2 than in VUB03_**S1**  Supplementary Information
Genes (13): WT1 DPP4 ESR1 PRKCD IGF1R SFN CTNND1 WNT5A PLK1 TLR9 EPO GLI2 TCF7L2

Column: 41598_2021_87547_MOESM1_ESM.docx-6-Gene
Caption: expression of NANOG at the mRNA level was significantly higher in VUB03_S2 than in VUB03_**S1**  Supplementary Information
Genes (25): PAX3 KDR MIXL1 PAX7 ACTC1 HAND1 KRT7 KIT FOXA2 CDX2 RUNX1 PAX6 CDH5 NANOG GUSB EOMES GATA2 SOX17 PECAM1 UBC WNT3A GATA4 GATA6 GSC CD34
